Paper: PMC10709147
Gene lists read by software from the paper's tables and supplementary files (Rummagene). Names were converted to human gene symbols, whatever the organism studied; row order is not kept.

Column: 41556_2023_1287_MOESM4_ESM.xlsx-Figure_1E-Unnamed_2
Caption: **Source data**  Statistical source data
Genes (127): TMPRSS7 H2BC17 RHOA ECE1 OVCH2 RPA1 SLC35B2 CRAT KDM4B CD79A CCT4 DBI NFKBIE SH2B2 SPRYD4 CLCNKA CYP21A2 ABCC3 GRIK4 TRMT61A PRDM2 TGM2 KLK13 DEF6 UBA52 TICAM2 PSAP PGBD1 TRIM51 CHD4 HAS2 UBAC2 PLXNA4 CD276 STAMBPL1 CARS2 CLUH TRAT1 APPBP2 COPB2 MSH2 RPS27A SLC25A42 COPG1 CYB5R1 LRP1B GLMN PSMC3IP GEMIN4 RAD51 APOA5 CYP27A1 FSD1 SNRNP70 PDLIM7 ATRNL1 FOXC1 GNG8 ALDOA CENPE USP11 NCK2 TNNT2 ING3 UBC LUZP4 ABCD2 APEH RPS19 CYC1 PMM2 APOC3 XAB2 SCN10A TBL1XR1 PSMD2 RAB5C VEGFB CFLAR EPB41L1 CDK11B MYCL FIBCD1 ALDH2 ALOX15B IFNA13 RPL36 CNGA2 CARD14 DNAJB7 BCL2L1 RASGRF1 PSMB2 MYCBP2 GHRL TRIB1 ALOX12B TFE3 CST3 NECTIN1 APH1A PRF1 EED CLPP RPL38 PRND SLAMF6 SEZ6L2 HTRA3 GPC3 ZNF101 NPC1L1 RPL7A ABCF1 APOH NID2 CLEC4C FSHB RRM1 CD8B KCNJ9 CYP26B1 ACTN1 FBLN7 C8G P4HTM ABCC1

Column: 41556_2023_1287_MOESM4_ESM.xlsx-Figure_1J-Unnamed_2
Caption: **Source data**  Statistical source data
Genes (61): NCR3 APOC2 MYLK2 KPNB1 HSP90B1 AKAP11 DHCR24 ATP5F1B CYP2D6 CDK5RAP1 ATP1B3 LGALS1 PISD GNAL SAT1 AGER NQO1 CACNB4 HOXC5 REG3A MTX1 ZNF33A TREM2 SMPD1 RPS23 SMPD2 KAT8 ENPP3 TXNDC2 NXF1 HLA-B ACOT2 BCL2L1 TUBA4A UROC1 KDELR3 HNF1A KIF14 WFS1 BST1 SLC25A12 KIF2C B4GALT1 SEPTIN4 EYA3 TBX4 DMTF1 TNFRSF10D ATP6V1B1 RRAD UBB GBP1 YWHAE PKD2L1 SULT2B1 CYB5R2 TREH PLOD3 ISOC2 ARF1 ARSJ
